Paper: PMC8424989
Gene lists read by software from the paper's tables and supplementary files (Rummagene). Names were converted to human gene symbols, whatever the organism studied; row order is not kept.

Column: 42826_2021_Article_102.nxml--Gen
Caption: Transgenic rabbits with pore mutations in KCNQ1, KCNH2 and KCNE1 showed LQTS1, LQTS2 and LQTS**5**  The genetic basis of some of inherited arrhythmias along with existing animals’ transgenic modelsKCNQ1KCNE2KCNH2KCNJ2KCNA5SCN5AHCN4Loss of functionGPD1LCACNA1CCACNB2bKCNE1CACN2BCACNA2D1
Genes (11): CACNA1C, CACNA2D1, GPD1L, HCN4, KCNA5, KCNE1, KCNE2, KCNH2, KCNJ2, KCNQ1, SCN5A
